Paper: PMC5457678
Source: Rummagene, which extracts columns of genes from supplementary tables. Genes are given as human symbols even where the study used another organism, and not in the table's order.

Column: emi20179x4.xls-Sheet1-Supplementary_Table_S1_Gene_expression_of_viral_response_genes_Related_to_Figure_3A
Caption: Click here for additional data file
Genes (413): H3C12 IFIT2 IFNA17 HTRA1 FCGR3B ELMOD2 IKBKB IL23A IFNL3 IFNAR2 GBP1 PPM1B APOBEC3F HYAL2 TRIM6 NLRP3 SNRPD1 TMEM39A H3C6 HNRNPUL1 PML H3C3 AP1S1 C1orf210 KCNQ1 STING1 IFNA13 APOB H3C10 RFWD3 HILPDA FAM111A EIF2AK4 TRIM38 CCL5 RBM18 RSAD2 FAM13B TRIM11 CXCL9 COX8A AP2B1 DDX60 ZNF175 CSPG5 IRF3 TRAF3IP2 CD163L1 SLC35C1 CA7 FGR AZU1 IFNA14 UBA52 HCAR1 BCL3 IFNA7 DEFA1 GABRA5 MST1R HYAL1 HMGA1 TNFAIP3 IL12RB1 GBP3 AIM2 CD207 IFNL4 IFITM3 H3C7 BNIP3 ARF1 MRPS2 GPAM IFNLR1 AP1G1 DDX3X IFNAR1 SERINC3 GLI2 APOBEC3H EIF2AK2 UNC93B1 ABCC9 POLR3B PAK2 AIMP1 SERPINB10 TNIK POLR3E IFITM1 IFNA1 FOSL1 TRAF3 SNRPB TNFSF4 AP1S2 CHST3 XCL1 ACIN1 TARBP2 LILRB1 H3C4 SNRPB2 ITCH REEP2 IVNS1ABP FGF7 IL12B ACKR3 TKFC OAS3 DDX1 AP2A2 TRIM5 IFNL1 PPY SPACA3 CARD9 SLFN11 PSMA2 TMEM39B IFNA16 ENO1 CREBZF CLU CCL4 ACTA2 IL10RB HYAL3 CD86 CPA3 DNAAF2 REP15 IFNW1 ABCE1 CHRM2 SLC37A4 PIM2 IFNB1 ASB2 MEF2C PMAIP1 PTPRC BAD RPS15A TRIM22 TRIM15 ZNF189 ATP6V1H F2RL1 EXOSC5 TEAD4 ANXA5 IL2RA CDK6 AP1B1 DEFA3 BECN1 ACTRT1 PSMB9 PENK SRC ALPK1 IFNG DUOX2 MYOM1 PRKRA MAVS MUL1 IFNGR1 TSPAN6 CD40 TBK1 FGF14 YIPF1 ITPKC FYN CD247 TREM1 POLR3G CD93 PEX3 DOCK2 IFNA6 FADD FOXP3 TICAM1 BTBD17 IFNL2 IFI44 MX2 SLC25A19 AP2A1 TSPAN32 SELENOK STAT2 KCNJ8 MICB LAMTOR5 PNPO DDIT4 APOBEC3B TLR8 STOM CHAF1B TRIM25 TLR7 CCL22 FXR2 MAP1A CYP1A1 MSTN CXCR4 ELMO1 PLSCR1 HLA-A POLR3D CD28 HPR BCL2L1 APOBEC1 ANKRD17 MAPK14 IFNK AP1S3 FCN3 EIF2S1 PTPN22 ISG15 CD8B CRCP PM20D1 CD4 IL23R EXOSC4 IL12A LSM14A TMEM203 CCL11 BIRC3 H3C1 IFNA10 RELA DHX58 GMIP NLRX1 AP1M2 IFNA2 BANF1 XPR1 OAS1 TRIM56 UNC13D SUPT3H NPC2 CXCL12 NCBP3 IST1 IKBKG FAM131B NUP93 KRT6A IL27 PRF1 TRIM34 PEX13 SIN3A IFIT5 DNAJC3 APOBEC3D LGALS9 ISG20 MTSS1 ATG7 TBX21 LCK ADARB1 DEFA1B CLDN7 IRF5 MAPK11 IFIT3 SCN1A GATA3 PACS1 SERINC5 IRF7 ODC1 CD8A SLC35B3 PYDC1 LENG9 H3C2 CCL8 FGFBP1 PCBP2 SPON2 BCL2L11 RIGI IFNA21 TPT1 ILF3 CHUK LSM4 H3C8 RBIS CCL19 IFIT1B IKBKE PUM1 POLR3F ZCCHC17 ATP1B1 POLR3A POLR3K IRF9 APOBEC3A AP1M1 ZNF681 DMBT1 MX1 H3C11 OASL APOBEC3G LYST ZC3HAV1 AP2M1 IFT54 IFNA5 SAMHD1 BNIP3L IFNGR2 MICA PUM2 IFI16 RAC1 EEF1G LMCD1 USP17L2 IL4 IFNA4 IFI44L OAS2 MRPS10 AP2S1 PYCARD MYLK FABP1 ITGAX C1QBP HSPB1 IRF1 YJU2B DPF3 BST2 POLR3H BATF3 HERC5 KIAA1549L ALKBH5 BCL2 CFL1 IHO1 IFIT1 APOBEC3C STAT1 ABCF3 HCK DCLK1 MDH1 URI1 RNASEL POLR3C CCT5 NLRC5 DKKL1 IFNE FANCL OPRK1 IFNA8 B2M HMGA2 CXCL10 DDX21 CGAS TLR3 IFITM2 SLC1A3 MBD5 CREB3 PHYHIP SNTG1 SPN DHX36 CXADR IL15 RNF216 GTF2F1 SMURF1 NTHL1 IL6 IFIH1 MYD88 TNF ADAR PDK4 STMN1 BIRC2 IRAK3 CRNKL1 IL33 DDX41

Column: emi20179x6.xls-Sheet1-Supplementary_Table_S3_Gene_expression_of_cell_surface_genes_Related_to_Figure_3C
Caption: Click here for additional data file
Genes (1657): OTUB1 TKFC ELMO1 PRKCB TRIM35 TGFBR3 IL2RB ADCY9 DUSP6 ADAM8 HLA-DQA1 ULBP1 MAPK14 CAMK2B CYLD FGF5 PPP3CB PDGFRB BPIFB1 ARPC1A RPS6KA5 NFKBIA ATRIP LY9 BTNL2 POLR2F TREML1 IFNGR1 BCL2L1 CSF1R RAF1 LAIR1 SRMS POLR3K F12 XIAP KIR3DL1 ABI1 FGF18 CYBA PDE1C CD80 LILRA4 HFE PSME1 NEDD4 POLR1D PRKCE IFI35 PSMB10 PF4V1 PLCG1 DEFB124 CSF3 IL18RAP FERRY3 CXCL1 ST6GAL1 EBI3 VNN1 GCH1 SOCS3 RBX1 KRAS CTSC HSP90AA1 PTEN PLA2G3 IL37 FRS3 HCST CD1A SH2D6 BAX HLA-DRB5 SERPINB4 IFNL4 CSF1 ZEB1 BDKRB2 STXBP2 PGLYRP1 SARM1 IFNA6 TRIM10 GPR183 RORA LPXN C7 LILRB3 CCL14 SPPL2B STOML2 MASP2 TRIM27 GZMA PIK3R6 PROCR TNFRSF11A NLRP2 SELL GPI PRKAR2B RNASE3 MAP3K14 RSAD2 IFITM3 CD19 CCL21 FASLG LTF ADM IL1A ULBP3 KIR2DL3 POLR3D MEF2C CD3G KIR3DL2 SEC61A1 CD83 PRF1 NCK1 TNFRSF6B POLR3A SUSD4 XAF1 NLRP6 CD226 MICA NSD2 DTX4 RASGEF1A POLR3B RAET1G RORC TNFRSF8 FGF3 DEFB118 CAMK4 MAPKAP1 COL17A1 HMGB3 TNFSF15 BIRC3 DOCK1 CFHR1 ANXA1 SMAD3 AIM2 RASGRF2 TCIM SPTBN1 DEFB4B IP6K2 PTPRJ DUSP4 DDX3X S100B SYNCRIP IFNK DEFB123 TRIM21 WDR83 RASAL1 ANKRD17 HLA-DQA2 XBP1 CX3CL1 TINAG IKBKE VAMP7 FRS2 NFKB2 NCKAP1 GSK3B DAPK3 CCL26 CTSB LRRFIP1 RAC1 C3AR1 CD164 ITGAM ENDOU C4B RICTOR S100A8 UBE2D1 NLRP10 STXBP3 CFB BMPR1A CD38 IL2RA SEMA4D CLEC4E SAMHD1 IFITM1 CCL22 JAG1 FCGRT PIAS1 HLA-B PYDC2 SRC SLC25A6 TREX1 CTSS MYL11 NMI VAMP2 TNFAIP1 PSMD11 BPI ZP3 GZMH DEFB132 IRF1 DHX9 FGF7 EXOSC6 PSMD9 PSMB11 ELANE DEFA3 PSME2 ADAMDEC1 PUM1 TRIM25 FRK MARCO PRKAR1B ATF2 TNF CD58 MUL1 IL22 KIR2DL2 IFNAR2 MX1 DMBT1 KLRD1 POLR2H SERPING1 FGB CXCL2 UBD PPP3R1 RNF135 TYK2 HSP90AB1 RNASEL LGALS9 STAT6 OAS2 UNC13D BTN3A1 CD40LG PSMD7 TNIP2 MAPKAPK2 TRIM15 MAP3K5 TNFRSF18 CDH17 PPP2R5D FGF20 CCL3 CCR1 EP300 ICOSLG POLR3H POLR3E TNFRSF4 PIK3R2 OSM SUSD2 TNFRSF21 PEBP1 HLA-DRB4 NCAM1 CD86 TRIM32 LILRA2 SIN3A CARD11 RASGRP4 TAB3 LILRB5 IGLL5 IFIT2 RAET1L BTK PVR PHB1 GZMM DRD2 EPRS1 VASP IL5RA CD274 ADGRE5 ARHGEF2 JAK1 IFNG LAIR2 PAK3 SHC2 PSMA6 CCL23 WDFY1 IGLL1 POLR2L CHST4 PIK3CA MSH2 NCR1 ACOD1 GBP5 CNPY3 ERBB4 IL24 DEFB105A DDX41 CD160 MALT1 PIK3CD KLRF1 CR1 IL15 EZR PSMD1 ELP1 POU2AF1 CYP11B1 RASGRF1 CSF2RA CNIH1 FCN3 GPER1 CD200 SPPL3 XCL1 SOCS5 DAB2IP CMKLR1 IL7 TBK1 BRAP SDHAF4 MIF CTLA4 LCP1 POLR2E TNFRSF11B ABL2 KLK7 TFEB TREML2 SIRT2 MAP2K2 KDM5D JAK2 IRGM CLU STYK1 SBSPON BTNL8 TRAFD1 TUBB SPTBN4 CHIT1 SPNS2 NBN NDFIP1 TNFRSF9 IRAK1BP1 CCL1 JUN SRPK1 TRIM68 FCGR3A CCR8 MEF2A GATA2 BST1 FOXP3 HSPA1A NFATC2 TNFRSF25 PSMD14 HPX ICAM3 LAT DEFB103B IL20RB PKHD1L1 CD1B PIK3C3 CD24 GNL1 AXL CREBBP H2BC12 CLEC2A HMHB1 FGF22 ACTG1 NR1H3 IFNA1 LTB DLG1 IFIT1 MARK3 UBA52 CTSG CXCL8 IFNA4 CLEC2B FGF9 TNFSF14 HLA-E CLCF1 SLA2 PARP9 PSMB4 UBE2D3 CXCL16 TRIM13 IRF4 CRACR2A TRAF6 TLR3 MAVS CD14 CST9 IFNA5 PPBP IL10 PTPN22 OPRD1 IL20 KLB WIPF3 GBP2 LIMK1 RIPK3 IRAK2 CD59 CXCL14 TNFSF18 STAR IRF7 PSMD3 VTCN1 C1RL MED1 PSMA7 ANGPT1 CACTIN IRS2 OASL CD84 MADCAM1 BLK IFITM2 P2RX7 PNMA1 MASP1 ITPR3 MAPK7 APP TSPAN6 ISG15 UBA7 MBP KCNN4 ARPC1B BCL3 ABL1 APOA2 RNF19B TNFRSF10D PSMD10 SAA1 POU2F2 HLA-DPA1 SPON2 ILF2 GEM ULBP2 ARPC5 RASGRP1 WIPF1 CMTM3 IL13 KIR2DL1 GZMB NEFL IFNGR2 CEACAM8 IFNL1 CD300LD DEFB106B CCL24 TAP2 TRPM4 HSP90B1 SYK EIF2AK2 FBXO9 UBQLN1 FFAR2 HRG TRIM62 AKT1 CD3D CD300E AHCY ARHGDIB CALM2 PTX3 TSC1 PTPRA PSMB8 DEFB128 WASL CSF2 NFATC1 MYO1C ADCY3 PSMB1 EOMES C4B_2 DDOST PGC CCR4 IL17RD PSMA2 OTUD7B PPP5C HAVCR2 ITGAD RNF8 RASAL3 PRKDC RNF125 CXCL10 ADA TRIM6 TNFRSF10A HLX ARRB2 MID2 SPRED1 VCAM1 SIKE1 OAS1 VAMP8 H2BC21 DEFB116 PLEKHA1 FFAR3 DUSP9 TNRC6C F2RL1 MAPK1 PIK3AP1 CUL1 ITPR1 PDE1A DNAJA3 FCER1A TRIM4 DEFA5 IL3RA CUL3 MATK APOA4 TSC2 S1PR4 CCL15 DEFB135 CD34 FAU IRF9 MAPK11 TRIM5 TNFSF11 NFKB1 CD27 VTN SLAMF7 ITCH TGFB2 LGALS1 COL3A1 FZD5 IRF6 SNAP23 PYCARD TRIM26 ERCC1 CUEDC2 CCL7 XRCC5 CACNB4 PGLYRP2 COL1A1 CDKN1A CASP8 IKBKB PUM2 IL33 FCER1G CD1D CLNK FGF23 BTC CTSW ITGB7 DHX36 SHC3 DBNL GRAP2 FTH1 PSMC2 INPP5D IFI30 LGALS3 GPLD1 IL33R TGFB1 GPSM3 PTAFR CST7 IL34 FOXO4 H2BC12L HLA-DQB1 FCGR2A ACTN2 PSMF1 NCF2 TREML4 EGFR PKN1 TLR8 PRKCZ PYDC1 PRKAR2A OPRM1 TXNIP THEMIS ICAM2 SSC5D SWAP70 BIRC2 CHGA RIPK1 SLAMF6 RAB17 IFIH1 CD8B CAPZA2 S100A7 SH2D1B IL9 RNF31 CMA1 ICOS TNFRSF13C IL1R2 CCL4 CPLX2 GRB2 DEFB129 MNX1 LCN2 MFNG TNFSF8 TLR10 PDPK1 LAMTOR2 CRISP3 TRIL ARPC2 CORO1A PDGFRA IDO1 NFKBIB KLK5 DEFB110 SLC39A10 TNFAIP3 ZFPM1 IFNA16 CFL1 CALCA TEC GRIN2C PSMD6 IL1RAP MTOR IL12RB1 ATG12 TLR1 TIRAP ECM1 TNFRSF10B TAB2 GAB2 ATP7A FGF17 LAT2 PCBP2 CD40 CAPZA1 APOBEC3B NKX2-3 NR4A1 PSTPIP1 PAWR CFHR5 KLRB1 IL5 CIMAP2 POLR3F C4BPA FCAMR FCGR2B IL32 CXCL11 PTPN2 CCL16 CD7 TICAM1 NLRC4 UBE2N CD200R1 PTPN6 KYNU UBE2V1 IL6 CERT1 KLHL6 HLA-DMA ADARB1 FCAR HLA-DRB1 ADAMTS13 CIITA UBB ALOX15 RNASE7 LY96 KLRG1 CXCR5 FCN1 SPN TRIM56 APCS PSMA3 CLEC4C CD46 PRSS3 TNFSF12-TNFSF13 MSH6 PDGFB NCKIPSD CAMK2A PDE1B ADAM15 RABGEF1 NOS2 NR4A3 IK ART1 RPS6KA3 PELI1 IL31RA BTN3A2 SKP1 RNF216 LAMP3 LAMP1 SMAD6 CCL3L3 C8A IRF8 IL7R IL12A FKBP1A GAPT KBTBD7 TUBB4B CXCL12 DUSP3 SAMSN1 RPS27A SUGT1 PLCG2 MBL2 TRIM34 DEFB112 IRF2 FCRL5 IL12B DUSP10 APLF CLC MOV10 SIGLEC9 FOS EDN1 FGFR2 SLAMF1 WIPF2 NFATC3 CDH1 IL18BP ELF1 CCL27 USP18 SUMO1 FUT7 IL1R1 OAS3 MST1R STX7 CD247 ADCYAP1 BTRC PRELID1 NOD2 RASGRP3 KLRK1 PHPT1 PTK2 ADCY8 CRHR1 IL3 ADAR MYD88 SBNO2 PPP3CA PIK3CB NOD1 KIR2DS4 GBF1 FBXW11 FCRLB ENPP2 JAML COL2A1 C1QC APOA1 SIGLEC14 UBE2K NCF1 SIRPB1 PRKACG IFNAR1 CXCL13 KLK3 ADCY2 TNFSF10 NFAM1 UBE2M S100A9 BCAR1 CACNA1F ADCY7 FCRL4 DEFB4A CD28 TXN PRKRA SPTBN5 RBCK1 HMGB1 KSR1 POLR2K EGR1 SIT1 NCKAP1L DEFA1 PIK3R4 FGFR4 ITGA4 XCL2 KLRC1 VAV1 PRG4 ENPP1 LAX1 RAC2 GAB1 MYO10 TNFRSF10C MID1 S100A14 CARD9 CXCL9 GBP6 SEMA4A KRT16 SEMA3C FGFR3 PSMD5 TRAT1 ZP4 H2BC3 PSMB5 IL26 THEM4 ITGB1 CCL13 PIN1 MAP2K1 TICAM2 IFNA2 PRKD1 TNFRSF13B CLEC4G CTSK APOBEC3F TNFRSF17 CD276 WASF2 P2RY14 WNT5A SERINC5 RAET1E RPS19 SLC30A8 KIR3DS1 PLSCR1 EGF AKT1S1 TLR7 LY86 PGLYRP4 CCR9 PLCL2 ABR LTBR JAK3 CCL3L1 CD300C OSCAR PAQR3 TLR2 AIRE APLN SPINK5 HRH2 FCGR1A PRAM1 AZGP1 DUSP5 MAPK8 IFNW1 PF4 FGF8 RC3H1 PLA2G6 PSMB3 PSMD12 NCF4 RFX1 TANK KLRC2 TLR6 IL23A BRAF NF1 CYSLTR2 TNRC6B CCL18 IL13RA2 CD1C REL CD36 RPS6KA2 C4BPB TNFSF9 SKAP1 GSK3A ZAP70 PSMD2 SNCA ERAP1 APOBEC3C CEBPG CGAS ZC3HAV1 CHID1 IL4 NFKBIL1 DLL1 PRDX1 MLH1 GAPDH TNK1 CASP1 TRIM38 LY75 BCL10 LCP2 PRKAR1A MS4A2 UNC93B1 CALM3 CX3CR1 SHC1 PLPP4 PAK2 CARMIL2 C8B BCL6 IL36B ITK CYFIP2 NLRX1 SPTBN2 GRIN2D BPIFB3 PDGFA COL1A2 DPP8 SELENOS SH2D1A PSMA4 GCNT3 C4A LILRA1 CAV1 IL6ST NR1H2 CCR2 FADD THY1 PSMC5 AGO3 HMGB2 TRAF2 RASAL2 IL36R IL2 POLR1C HLA-DRB3 JCHAIN SLPI PTGER4 LILRB2 PDCD1 ISG20 PRKCD ERBIN CD3E CASP9 SPTA1 HRAS PSMD8 TNIP1 PSEN1 PSMA5 SOCS1 ICAM1 CFP SEMG2 ZBTB1 PRKCH THEMIS2 ELMO2 CCL2 SIRT1 BCL2 ITGB2 CYP27B1 ITGAL MAP4K2 IL1RN ITFG2 DEFA1B IL18R1 ATF1 CCL5 LGR4 IRS1 IRAK3 AMBP PXDN DEFB115 CTSH CITED1 PSMB6 ADORA2B GRIN2B DEFB126 PRSS2 PSMC3 LSM14A PIK3R1 EREG AQP9 CAMK2G CALM1 SNX4 IFNL2 HERC5 STX4 NPY FLOT1 ATP6V0A2 RASA4 VSIR CD33 CRTAM IFNA10 BRK1 PSMB7 CNR1 TINAGL1 PHLPP1 FGF2 NRG4 CD74 RAG1 CD244 LILRA6 TXK CLEC7A BMX EXO1 CD55 FOXJ1 CD96 CLEC2D HLA-DOB MYO1G MMP2 CEBPB IL21 MSRB1 TYROBP CLEC4A IL4R KRT1 ACTR2 PML TRAF3 FCN2 UNG ACKR4 EXOSC9 APOL1 LFNG TBKBP1 HLA-DOA DEFB1 IFI6 ADCY1 CCL20 TRIM22 IFNA21 CD6 INS BTN3A3 TNK2 CD209 NECTIN2 IRAK4 RAB7B IRF3 ADCY5 FYB1 BPIFA1 JAM3 C5 SECTM1 LTA CDC42 STK11 DDX60 IL6R RC3H2 UBE2L6 EXOSC3 C1QB APOBEC3H XRCC6 RPS6 HLA-DMB WAS RASA1 BLNK CFH POLR3GL PRG3 LGMN CYFIP1 IL27RA PSMC4 TNFRSF1B TNFRSF14 LTB4R CHUK PAG1 PIK3CG FAS EIF2AK4 PPP2R3C CFI PEA15 ORAI1 C2 GRK2 PSMB2 ACKR2 ARPC3 MAP2K3 CD79A NRAS RELB PRKCA ENAH DEFB125 FGR CCL25 S100A12 A2M PHLPP2 FOXO1 PSMC1 VAV2 TREM1 DEFA4 CDC37 CYBB HLA-C OPRK1 ERAP2 IL17B DAPK1 SP2 DUSP7 SERPINB9 S100A13 STING1 MAP3K7 RBPJ SERINC3 IGSF6 IL17A BAIAP2 PSMA8 CREB1 DEFB106A LILRA5 TRIM8 TGFB3 CCR10 RPL13A OTULIN TRIB3 CCL11 CLEC5A NFIL3 NOTCH2 IGF2 FOXF1 PTK2B PRG2 TRIM28 CD300A PLD2 NGFR PSMA1 HBEGF LAMTOR3 MAP2K4 RARA PGLYRP3 MAPK9 GAS6 FES RFTN2 TNFRSF1A STAT5B CCR5 TAPBP SUPT6H STAP1 NAIP IL10RB VSIG4 GCSAM BCR BMP6 AGO2 ACTB SRPK2 CXCL5 AICDA STAT1 MAP2K7 CHIA IFNB1 LCK DHX58 RELA MAPK10 TIPE2 H2BC11 FCGR3B PRKACA HLA-DPB1 RIGI IFNA13 IFNLR1 FOXP1 NLRP4 PRKCSH CR2 COLEC12 MAP3K8 STAT2 LBP CD81 CLEC10A TRAF3IP2 GPX1 LYST ACTR3 PTK6 FGF4 NLRP2B IL36G CD4 ADGRE1 RPL39 CLEC6A BTLA PSME4 TMIGD2 LIME1 SEMA7A PTPN1 LST1 HLA-G LYN NOTCH1 YWHAB KITLG RPS6KB2 TCF7 RAB27A NRG2 GBP1 KDM6B IFNE POLR3G VAV3 CCL8 TESPA1 GRIN2A SPG21 PDE4D CCL28 NRROS B2M TOLLIP TLR5 ADCY6 TRIM11 PELI2 NR1D1 C3 HLA-DRA CTNNB1 ASS1 CLEC4M LILRA3 PANX1 GATA3 TNIP3 TAX1BP1 IFIT5 KLRF2 HCK IL19 PSMB9 PADI4 C5AR1 ZBP1 PSMD13 APBB1IP PSMC6 ADAM17 VIP ATG5 FGF6 MR1 RFTN1 AP1G1 CCL19 AGO1 EDA THOC1 SPTB UBASH3A CD70 PTPN11 TRIM31 C1S UBC APOBEC3A FGF1 HLA-A PAX5 ECSIT SIGLEC7 NLRP3 DEFB134 C1QBP TAB1 CD44 BATF CCL4L2 C8G PDE4B HLA-F HSPD1 CAMK2D CACNB3 NLRC5 RAPGEF2 KIT TNFSF13 LILRB4 GPR65 TCF12 SLC11A1 FGFR1 POLR3C TNFSF12 DEFB131A CRCP NCR3 DEFB105B VPREB1 FOXO3 CRIPTO DEFA6 FGF16 MEFV TLR4 SPPL2A CLEC4D TAP1 MAPK3 LAG3 NECTIN1 PTGDR2 FGF10 DEFB103A FGF19 LIG4 RNF168 DEFB108B IFNA8 IL1B IL16 CD180 PRKCG TLR9 HLA-DQB2 SOS1 CASP10 SIGLEC15 DUSP22 PAXIP1 USP17L2 ERBB2 REG3G MRE11 THBS1 CD1E YTHDF2 RPS6KA1 SFTPD DOCK2 OTUD7A MAPKAPK3 CCL17 CCR7 IL18 TBX21 IL36RN GPRC5B CCR6 IGF1R IL23R TAC1 SPTAN1 PNP RELT MRC1 DEFB127 C9 ANKHD1 IL36A FYN VIPR1 TNFSF4 MYB UBA3 IFNA17 AIF1 APOBEC3D CTSL CDKN1B ICAM4 CXADR IKBKG ENPP3 MNDA RGCC EMP2 RASA3 IL38 TNFSF13B MDM2 ELK1 YES1 SP100 GTPBP1 IL2RG CRIP1 CSF2RB ARPC4 IFIT3 DCLRE1C OTUD5 UBE2D2 IFNA7 ANG IL27 IFNL3 CSK DEFB119 SLC26A6 CFD RASA2 SYNGAP1 ADCY4 IFNA14 GRIN1 FER VPREB3 NLRP1 AZU1 ITPR2 PROS1 APOBEC3G PSMD4 HMOX1 C1QA DEFB104B ANXA3 ARAF NCR3LG1 BAD CD300LG CD300LB PI4K2A C1R MRGPRX2 PTPRC MAP2K6 SASH3 MYH2 IL25 COCH IFI16 CXCL6 LIF IRF5 IRAK1 AGO4 MICB TRIM14 SEMG1 SKAP2 CRK TEK TENM1 PAK1 AKIRIN2 HSPA1B C6 AGER TREM2 EPHB6 MS4A1 IPO7 MX2 KL MAP3K1 PLA2G1B MLST8 CD8A ERBB3 FGA NCR2 DEFB104A LEF1 PSME3 AQP4 PRKCQ LILRB1 CXCL3 CNR2 PRKD2 ETS1 DEFB121 MILR1 BST2 GFI1 CALCOCO2 MT2A NPFF GCSAML CADM1 PRKACB RIPK2 HAMP CD79B FCER2 PDCD1LG2 PIGR SH2B2 PPARG KIR2DL4 RGS1 KIR2DS2 PRNP CD300LF TNRC6A AKAP9 DLG4 TYRO3 TFE3 NRG1

Column: emi20179x7.xls-Sheet1-Supplementary_Table_S4_Differentially_expressed_genes_in_mock_vs_ZIKV_treated_cells_Related_to_Figure_4A
Caption: Click here for additional data file
Genes (1407): TRANK1 WDFY4 SORL1 ZFAND1 KDELR3 PRDM16 PALLD POMK UQCRQ CDC123 SF3A1 TRAPPC2L COPS9 MED16 THY1 PARP10 CLUH SLC50A1 ITGB8 TBC1D16 FUS VPS29 NXT1 CD63 RPS3 RREB1 RPL35 XAB2 RPL36A WDR7 MKI67 ARHGAP17 USP13 RNF24 COA5 IPO9 ATP6V1G1 COL1A2 CBFA2T2 TACO1 HNRNPA3 AP1S1 DDX6 XIRP1 RPS29 TNRC6A SIRPA PPTC7 ATOSA CCN1 PHACTR4 EPAS1 PATL1 PUM2 CELF2 ZNF611 DVL3 LSM10 TAOK3 R3HDM1 IL1B FXYD5 ZXDC FOXJ2 RAC2 PTPN14 INCENP NFIX RPL8 SLCO3A1 TRIM22 PLPP3 ZNF142 HMGA1 IGF1R PDS5B RPS16 SHISAL1 PRKACA TAGLN QSER1 WDR81 DIP2C DOCK2 TRIM25 CPEB2 STX16 CLIC1 PAK2 CAPZB SIPA1L3 LAMTOR4 NUDT22 TGM2 COPS3 SYNJ1 CUX1 ATP5MF BRPF3 ZFAND6 FIGN FLNC ASXL2 IFIT1 CHLSN PHLPP1 POLR2L WWP1 USP42 LUM ZNF618 S100A6 TRIM14 MAML2 AHNAK2 PTPRJ CRYL1 CDK4 UFM1 RPL24 ZFHX3 LYRM4 COMMD10 RNF181 NAF1 FOXK1 CENPF SF3A2 LSM1 SETD1B STOML2 PRR14L ATP6V0B CFD ODC1 GBF1 TMA7 RUNX1T1 HOPX ACTL6A SINHCAF CNOT1 NDUFB2 JADE2 ZYX ACADVL CGNL1 GYPC RHPN1 MT-ND4L ZNF524 SSR1 SERTAD1 PRKDC HTATIP2 PCNT ABCC3 RPL13 CNOT4 SCAF4 LARP1 SELENON BAG3 SRRM2 TOP1 MYO18A MLXIP GET3 C5AR2 HMGCS1 DOT1L RPSA KMT2A TPT1 TIAL1 PPIL2 CAMK1 MERTK UBE2B RIDA LINGO1 RFX2 ADH5 EGR2 COX5B RPL31 TACC2 MTERF1 FDX1 MBNL3 GLI3 NR2C2 CD52 SMARCD1 SMIM7 TRIP4 UBAP2L PMVK MIER2 MBTPS2 SRRM1 H3C7 POLR2F LRRC8C PTCH1 ITPR1 MIB2 GNG11 ACTA2 PSKH1 KLF6 THBS1 POLR2A ARF5 MAP2K3 PRRC2A INO80D UBE4B RPL5 EPB41L1 CIT DOP1A COL5A1 ITPK1 TAPBP HIF1AN MAMDC4 NFAT5 SNRPD2 PPARGC1B GSE1 CSF1 NOVA1 ERV3-1 BICD1 CARD9 LPAR6 HCN4 AP3D1 MRPL54 PSMD10 PRTG UROS POP7 CLTA KDM2A CYP46A1 PSMB3 MRPL17 SERPINE1 LYSET RPS6 RBM15 LGALS3 BACE1 CNN1 KIRREL1 NCOR2 PHIP IFITM3 HPRT1 NXF1 POGZ PSMG1 CENPE ZNF32 PRR12 VDR EML4 NDUFB11 ZSWIM8 SNRPF BAZ2A CRLS1 SMG7 MTF1 COL4A5 ADAM12 TAF11 NOTCH2 NCK1 COX7B SMIM20 SPTAN1 EIF5B AMPD3 PLGRKT DLG4 SPI1 SLC1A3 DSP TGFB1 CDCP1 KATNIP CSF1R EHD2 KIF5C MED24 SIVA1 E2F7 LENG8 BLVRB MATK MCRIP2 LONRF2 PSMC1 SRGAP2 FBN1 RHBDF2 SUPT6H OAS2 MAP4 KCNMA1 COX4I1 SPRED2 SMNDC1 MT-CO3 CNTNAP1 TXN MYO1F CREB3L2 NPM3 PLBD2 CASP2 SLC9A8 SAMD9 ACTR10 SENP3 AFF1 CD163 USF3 PNN POM121C HAS2 ATP5MC1 VBP1 SRPRA PURB MT-ND6 GTF3A GLRX5 MIEN1 WDFY3 MDK TRNAU1AP COA6 PEG10 POLE4 DKK1 NDUFB8 PHF10 CD82 OSBP EIF1AX ZNF703 CLEC11A ATXN2L LAMTOR5 VPS13B MBD6 DNPH1 IGF2BP1 PGGHG ATP5ME LSM2 KIAA1671 PROX1 CREBBP PPP3CA ERC1 PRKCD SPEN SSTR1 TPP1 GLRX3 EGFR PCBP2 ATF7 CSNK2A2 TANC2 TNRC6B JCAD OAZ1 CBL CHERP PPA1 SERPINB6 PER2 PSMB4 ENTREP3 FLRT2 ALG5 SH3PXD2B SLX4 RNF7 GYS1 MXRA5 HIC2 SAMD9L HIVEP3 ABCC1 TMEM94 AOX1 CCDC9B NIPSNAP3A VPS13D CASP4 NDUFS4 RGS10 SDK2 AP2B1 TCIRG1 MAP1S COMP RSL24D1 ARHGAP35 MED12 RPL29 TNKS ELMO1 ATXN10 RNF213 PDRG1 ARL16 UBB HERC1 NEK9 RIGI PEX2 FUOM MAP1LC3B NCOA1 ZMIZ1 ZNFX1 TNRC18 PLXNA3 SF3B4 PNISR SASH1 TMEM126B C1QBP AKAP9 RAPGEF2 ZBTB4 SKI BCORL1 ZNF91 KREMEN1 DUSP23 HELZ MSR1 SSH2 CDK10 FAU IFNGR1 TIMM17A ABL1 FOS IGFBP3 VAPB NFIC ZNHIT1 TTC23 UQCC2 FILIP1L KIAA1958 NDUFB5 ADAR ERH TXNDC17 UBL5 RBM14 ASPM ARMH3 PLEKHM1 PTPRS ADGRL3 LAPTM5 TOB2 CLEC16A SS18L2 SLC35F6 CDK5RAP3 KANSL2 MYL6 ANKRD17 ITPA DOP1B CORO2B NOVA2 RYBP ATXN1L GPNMB XTBD1 MT-CYB LPAR2 ILDR2 UMAD1 SMC4 SMARCA4 SCO1 DHX38 CREB5 PPP3CB TFCP2 RPL38 ATRAID OAS1 MT-ND1 RUNX3 HERC2 CCDC90B GAS7 TAOK1 PRDM2 FRMD4A NME1 AFF4 NFU1 BCL2L11 KLC1 ATG5 ZFYVE1 ZBTB37 ALKBH7 MMP19 RPS10 CHMP5 LAT2 CELSR1 MYH10 RPS12 MRPL11 ZNF385A INPP5D TICRR TCEAL3 ZC3H13 MDN1 RHOG NDUFAB1 THOC2 CPSF1 ASH2L SLIT2 ATP5PD NUS1 APTX ZMAT3 PML CCDC107 MRPL13 ADGRE2 MPC1 TMEM14C TTYH3 DDX39B IGFBP6 BOLA3 PARP14 ROBO1 SEZ6L2 MEF2D RUSC2 GIGYF1 DYNC1H1 TIMP2 LCP2 MX2 PIP5K1C PXN PCDHGC3 TMSB10 ELOB C1orf54 WASF1 PLAGL2 SAMD4B SERF2 GATAD2B PDE6D LRP1 ZNF318 FN1 SNRPG CNIH1 ZSCAN30 SNRPB ZNF689 TEFM AUTS2 EPS15L1 PPARD SELENOW MYH9 CD14 HNRNPH3 RAMP1 ATIC TAF15 RPL34 COL7A1 EFNA5 ADAMTSL1 IRS2 COX7A2 TNFAIP2 RNF26 MRPL22 TRIM41 FOXRED2 GSKIP YLPM1 TBC1D7 MOB3A DHRS3 AKAP13 QDPR ARMCX4 PSMB8 HECTD4 DNAJA2 NDUFA11 COPRS ZNF462 MED25 GOLGB1 VPS26A PCLO SERPINI1 CYP51A1 AKNA GLCCI1 RPS18 RPL35A IQSEC1 PDE4A NDUFA2 KIFC2 MRPL41 BTK SOD1 EEF1B2 TXNDC9 ANAPC11 RAB32 PODXL MLLT1 TUBB4A MRPL14 MRPL23 ANKRD11 MAST2 NCOA6 PEAK1 NSMCE2 MARVELD1 CNOT12 ROMO1 RPL11 NBEA PTPN12 TSPO CTDNEP1 SH3PXD2A NHSL3 PRDX4 ANKRD52 NUP214 NDUFB3 TET2 IGFBP4 HNRNPA2B1 PBX1 NFIA RPL41 MIDN PPP1R9B PCBP1 OLFML2B ALKBH2 PTRHD1 GBP1 FOSL2 ABL2 KRT80 PPRC1 NDUFB1 TMEM208 MPHOSPH8 CCN2 RUNX1 KHDRBS1 PIEZO1 WNK1 STXBP1 CKAP5 NAV1 SELENOK ENAH TSC22D2 PIK3CB PTP4A1 PGAP1 PLEKHJ1 ZBED6 APOL2 SUZ12 CHCHD2 PEX7 TMEM131L FAM120B TNFAIP3 PLCD4 TCF7L2 NSRP1 CABIN1 ATP6V1F CHD7 MAD2L2 TAB2 EXOSC2 CAD FAM193A DCXR MYDGF EMG1 C1orf50 PCDHGA11 DLGAP4 EVI2B MRPL15 KMT2E WIPF1 DAGLA MXRA8 ADCY8 MAN2B2 PHF5A TMEM141 ZNF92 RELA HTRA1 TPRG1L UBE2E1 MGLL FNDC3B DCP1A PLEC ARHGAP1 PGF AHDC1 MED14 BDP1 MTERF3 GLRX2 REV3L JADE3 RAB5B HAUS1 TAF12 PRTN3 SELENOH IFIH1 RAP1A ID3 RBM3 ATP5MG NPY PRDM10 MMP1 PABIR2 GLIS3 TET3 MTOR EIF4E3 HNRNPUL2 EIF4G1 RRBP1 RBM20 NUMA1 ADAMTS5 RAPH1 UQCRH TLN1 TSLIG1 TARDBP ATXN2 SNRPA HIVEP1 ACAP1 ZNF592 H3C2 SLC43A3 NFYA RPL7 LGALS9 SNX11 H2AC8 NCKAP1L SMARCD3 S100A4 MANBAL TMEM101 PACS1 MATCAP1 FLNB PTPN23 MRPL52 ANPEP SEPHS2 POM121 GUK1 CCNI C14orf119 KLHL17 RPLP1 NCKAP1 ZFP36 AGAP1 ZNF704 RNFT1 ALPK3 PARP9 UCP2 RPL36 ZFC3H1 PER1 PIK3CG SAP18 ZFP36L1 DPAGT1 TMEM14A KIAA1549 SETD1A GSTO1 COL1A1 TACC3 TNFRSF1B C18orf54 FRAS1 PRAG1 ZFAND2A ASAP1 CACNA1C RFX7 SDHC NDUFA1 DST MLXIPL CISD3 CEP170 TMEM18 ATP2B4 PIK3CD MRTFA UBE2K RHEB ISCA2 LUC7L3 C1orf52 CCDC174 MTUS1 RPL27 PRLR HTT SPTBN2 DSG2 MDC1 UBA7 ABCA2 DISP1 RECK ST14 HAX1 SH2B3 SOS1 ZC3HAV1 MAPKBP1 SAFB2 SNX1 UNC5C MX1 LRRC45 EXOSC4 NCF4 H6PD CCNYL1 EIF4G3 EVI2A AFF3 VAMP8 MZT2B HELZ2 RPL32 PHF12 CD4 SYNJ2 RPS19 TMEM255A CLCN5 AKIRIN2 CCDC88B RPS7 TMSB4X RPL27A VDAC3 UBXN7 AMPD2 STAT1 CCDC12 RPS14 ZMIZ2 DPY30 CBLL1 PRRC2B GFOD1 ZNF460 PSME4 MSI2 NOTCH1 POLB TLK1 KIF13B MT-ND5 RNF111 GCN1 IGF2R GTPBP8 RAB5IF REX1BD TSC2 CLSTN1 MYO9B THOC7 BST1 PPP2R5E AKT1S1 NDUFC1 MT-CO2 FMNL1 COX7A2L MRTFB FBRSL1 HIVEP2 GFRA1 ZFP36L2 RPA1 B4GALT6 USP2 AHNAK MARF1 HK2 CYFIP2 SRCAP IL24 IKZF5 SYNE1 MACF1 GPC4 DROSHA FAT4 RPS5 AXL LSM4 IFI27L2 CCDC57 CHI3L1 TASOR2 RBBP6 RFK PCDH19 CD37 CARD19 MT-ATP6 SLC38A12 BPTF GPRC5A DPM3 CSNK1D IL27RA RALGAPB ITGAM BOD1L1 FAM174A MMP9 ATP11A CBX5 KMT2C COL8A1 PSMA5 RBX1 TMEM267 MAPK1IP1L DOCK8 ZC3H4 KMT2D GRINA EMC4 NPRL3 TMED3 TMEM214 LMLN BCL3 FBLN1 LMOD1 MYCBP2 CRTC2 HSBP1 CXCL8 PRDX5 BCL7C UBN2 EAPP PFDN5 GOLGA3 MRPL1 EP300 TOMM7 FIS1 UTP4 H4C12 LRRN1 RNASEH2C SSR4 MIDEAS FBL ZNF264 MADD ATG2A PHLDB1 MAP1A TLE4 COQ5 RUNX2 SGCB RAB40B BOD1 SLC37A2 ASNS SF1 MYL12A SEC16A SEC63 CKS2 GPATCH8 ECM1 CEP170B MPG SZT2 STS ACBD6 ARID1A MRPL43 FAM120A RPL39 UTRN KIF13A RNASEH2B ZNF804A BCL9L RBM47 ZCCHC10 HIPK2 BUD31 ZMYM3 CNR1 VPS25 RNF38 ITGB3 MICAL2 RIPOR1 RPS27L MT-ATP8 MAMDC2 SLC5A6 VAV3 BAG1 NDUFB6 LCOR PSMC5 NDUFS5 FOXO1 INTS3 MTCL2 SYVN1 ADNP NAA38 NSMCE1 RBAK ANP32B AMOT BRD10 RAB14 HIKESHI USE1 NCOR1 PTGS1 PDCD10 PTMA DTX3L USP14 CD9 CHAMP1 DIP2B BCL6 ADCY1 TGFBI NDST1 HUWE1 PSMD13 SREBF1 ARFGEF3 TCERG1 RERE CIAO2B IL1RN TIMMDC1 IPO8 SEMA6A SRGAP1 MAST4 NPEPPS PLAU FASN NDUFB7 NID1 SHANK3 VCAM1 ZC3H7A FOXP4 DAG1 NUP210 ADSL NDUFA13 PLXNB2 MT-ND2 SLC9A1 BMPR2 NR2F2 HNRNPA0 RPS8 SMG1 CIAO2A HCFC1 THBD TNC LGALS1 ADORA2B UBA2 WASF2 SAFB WWTR1 ZCCHC14 SCD FCER1G RPTOR MID1 LOX HNRNPD SON MAFB ZNF507 SOX11 NUDT14 H2AC6 KDM6B H4C3 ANLN ATP7A MT-CO1 FBN2 PRADC1 EPHX4 COL4A1 H3C3 SH3BP4 UQCR11 LPP PCNX3 TBCA ARHGAP32 TOMM22 ELP5 NIPBL C1orf226 KIF21B ENG CEMIP AAK1 TEAD1 TFAP2A RBM25 PBX3 UBR4 PLEKHH1 TLCD4 H4C4 KIF20A TERT PROSER1 RAVER1 CCDC6 TIMM10 TNS1 CIC SCOC NBEAL2 HRH3 PRKCA TATDN1 WIZ LOXL2 CISD2 MEA1 H4C2 NUDT2 RGP1 SERTAD2 CCNK SETD5 PHPT1 HOOK3 MYLK DDIT3 ATN1 ITGA7 ANKFY1 SPHK1 TENM3 FLYWCH2 CCDC88C FOSL1 TTC28 EYS PRPF8 GPRIN3 ARHGAP30 RMI1 SELENOT COXFA4 MGRN1 SRP68 TANC1 MAP1B SYNGR3 DGKH USP4 STARD3NL MOV10 CNOT6 NAE1 TOP2A SEMA6D VRK1 DCTN3 CBS GPX1 RABEPK TIAM2 SEMA5A TET1 PRRC2C WDTC1 BCOR PTGS2 COL12A1 TMEM14B CHTF8 GIPC3 ZFAT TSLIG3B NT5C AGRN FRY RGCC H2AC20 RPS9 PIN1 SIK3 SAP130 DYNLT1 ISOC2 CHIC2 ZMYND8 NF1 KRT7 EME2 HNRNPM DMXL2 PGRMC2 CLSTN2 SEC11C SLCO5A1 TIMM17B ZNF124 EFCAB13 TNFSF15 ATOSB BCL9 MYL6B A2M HSPA5 RPS21 CLASRP PIK3R5 ACACA GNA12 ARID1B MT-ND4 PLEKHG2 NAV2 C3 COMMD2 SGSH WDR26 RAB7A SEC22A PABPC1 MRPS7 RAI1 ZFYVE26 UNC50 GOLGA4 ABCA1 MAP3K7CL SMC1A PRDM1 POU2F1 ETHE1 RPRD2 ZFHX4 RWDD1 SPRY4 ALDH7A1 ZCCHC24 TMEM218 FRG1 IGSF9B DAP SLC29A1 BHLHE22 CHD6 EIF1 LSM6 DLG5 TMEM131 USP34 HSPG2 NFRKB GALNS TCOF1 TMEM256 FYCO1 MYRF RPL28 SCAND1 EMX1 TEP1 COX6A1 MED30 ITGB1BP1 MYL12B ADAMTS1 TMEM70 TNIK ONECUT2 UBQLN2 GRIN2D OAS3 TIMM8B LST1 EPPK1 ID4 PITPNB IL7R NPTX1 DACH1 RPS3A FUNDC2 ASB18 DNMT3A NMB COL6A3 MGST3 EPHB4 COMMD8 PDCD5 B2M MRPS15 LYZ NEIL3 PLCG2 ATF7IP TRRAP PHF2 WNK2 CTSH WAS RRAGC IDS IL4I1 ETV5 HIGD1A ARL10 EP400 POLR2G

Column: emi20179x5.xls-Sheet1-Supplementary_Table_S2_Gene_expression_of_immune_response_genes_Related_to_Figure_S2F
Caption: Click here for additional data file
Genes (730): PDIA3 RAMP3 MBL2 IL13 HJV TNFRSF13B PKN1 SLC7A11 PDCD1 TMEM102 MELTF ITGA7 DEFB104A IGF2R TMEM8B NPTN CXCR2 GPRC6A FCRL6 TNS1 CLCN3 FZD6 ADAMTS7 NEU1 ITGA5 CLSTN2 ALPP TGFA GGTLC1 CNTNAP2 LIMA1 PAM SFRP1 ATP6AP2 DEFB129 MS4A1 TFPI SCARB1 CXCL9 FCER2 CA4 DCBLD2 ITGB3 CLSTN1 SLC11A2 IL1RAPL1 CD9 SFRP4 TLR2 PDXP FAS CDH17 CHRNA1 HYAL4 THBD EPHB6 MMP16 CEP41 GYPA TNFSF4 PHB1 HBEGF RTP1 ADAM17 MICB PKHD1 GHSR BMPR2 CD36 NLGN1 ICOS DCTN3 USP14 KCNQ3 SCUBE3 NUCLEOLIN CD34 CLU PACC1 SCUBE1 FLT3LG FAM234A TNFRSF4 CD80 NDE1 ITGA1 FSHR VASN HSPA5 DEFB104B ITGA6 ADAMTS15 CDH5 DEFB110 TMC1 RHOC PLXNB2 ABCC2 ITGB5 ANXA5 S1PR1 ITGA2B TRPV4 MUC17 GJD3 SLAMF1 VAMP4 WNT5A PROM1 ENPEP PROCR TACR1 RER1 SPIRE1 SLC2A4 SLC26A9 SLC34A1 WNT1 MRC1 CD40LG CXCL10 CD33 CD38 NTSR1 CD4 MMP7 CDON TNFRSF10B FCER1A NDP PPFIA2 CD74 DPP4 VLDLR GFRA3 PDPN IL1R1 CR1 DEFB105B CD53 RAB11FIP4 TNFRSF9 CAPN5 VAMP7 CD93 FGF10 PLAT FCER1G CTSG SPIRE2 IL4 SCN5A PLA2G1B P2RX7 F10 CCR4 CD226 ASIC1 CRIPTO CD86 CD3E SLC1A3 TNFRSF12A CCR7 HLA-DMA CLSTN3 SEMA7A PDGFC ACE LBP ITGAX FZD1 APP LMAN2 DEFB123 RTP5 ITGB1 DEFB128 LPAR1 SCNN1G ITGA3 SCARA5 RTN4RL1 MFGE8 ADIPOQ ITGAL CLIC4 TPO PKD1 ANO6 SLC12A1 PTPRC ERP44 CCR1 P2RY1 CD5 ADA TNFRSF11A ROBO1 CD109 CLEC5A RC3H2 DEFB131A TRPM8 NLGN3 AMBP NLGN4X CFTR CD1B SELP RGMA VAMP3 ANXA2 NT5E LGALS1 ISLR2 SULF1 MPL PTGFRN CEP55 RSPO2 GLRA1 FCGR3A NRP1 MYH10 IL17RB DPP6 ITGAE CST8 MET SORT1 CPM ASTN1 IL17A PDGFA FASLG ADAM8 PTN AMOT CNTN2 GSR TNFRSF14 AXL PITPNM1 ARSA PCSK6 ECE1 DEFB121 GGTLC3 ECT2 GREM1 DIP2A IL6ST BACE1 SPA17 FGF22 CD244 ITGB8 CIITA WNT4 BMP10 CAV1 IL17RC KLRK1 SLIT2 RAMP1 ABCB1 LRRC8A DEFB127 ARSB BST2 THBS1 MXRA8 ACVR2A PTGER3 GHRHR TLN1 IL12RB1 ADGRE1 CD44 CEACAM5 CCR5 TFRC SYNJ2BP TGFB3 ATP5F1B CD40 TRPC4 LRPAP1 HYAL2 SLC9A3 TFR2 NRG1 EGFR CD55 FOLR2 SRPX ENTPD6 FZD5 MASTL ACHE ANTXR2 INTU KIT PECAM1 AREG HAVCR2 CXCR5 PLAU ABCA1 CD19 CXCR4 ADAMTS9 MS4A2 TSPAN32 SLC6A3 HNRNPU HPN APOA4 SLITRK6 NRXN1 KCNH1 L1CAM DNAI2 FGFR3 IFNG DEFB134 ABCA7 MAS1 NOTCH1 UNC5D VSIR ROBO2 SDC1 ADAM9 DSG2 EPHA4 DEFB132 PTPRK VAMP1 TNFRSF1A HM13 PLEKHG6 MSLN VTCN1 STX4 CASR TNFRSF18 WNT3A ADCYAP1R1 TRPV2 NTRK2 DEFB126 DMD ANK3 LRFN3 SULF2 TNN KCNE1 CTSV IDE DEFB116 CORIN LY6D GGT6 VAMP5 ROS1 KCNN2 HNRNPM GP1BA SLC1A4 GPRC5B RARA HFE DEFB118 HSP90AB1 SERPINA5 KCNH5 FERMT2 ERP29 EPHA5 SLC46A1 CD48 GGT1 PSTPIP1 CX3CL1 ZFYVE19 FGF8 MST1R ACVRL1 CALR CD46 MYH9 AQP11 IL2RA HLA-DPA1 TNR RDX CXADR LRP4 ANTXR1 PKD1L3 CCR10 CD2 SPARC ITGB4 MIF SELL RAMP2 RAB21 ENPP1 NLGN2 AMELX ARF6 BMP2 CCR6 FGA ITGB2 LY9 CAV3 TPBG NOTCH4 LAG3 SRPX2 DEFB115 MOG FGFBP1 ENTPD2 TMEM123 SPN TREML1 TYROBP PLVAP FGB AAMP UMODL1 VCAM1 HHIP PPFIA3 FSD1 SCNN1B GPA33 LPAR2 KCNE2 GGT5 HEG1 MEN1 CD24 ACE2 LILRB1 EFNA5 IQGAP2 DEFB124 EMP2 EPHA2 CRYAB HSPA2 SLC22A11 NTRK1 SDC2 RAB11A NLGN4Y MCAM ULBP2 WDR73 CLEC2D IL6R TF C1QBP APMAP TNF FZD3 NGFR KCNJ5 ANPEP HLA-B BMPR1A PLK4 HLA-DPB1 NOD2 HLA-A RTN4R CD83 ADAM10 HCST ADGRV1 CD8B SVIL ITGB6 SPTB IL15 MICA IL12RB2 RTP2 BCAM CLDND1 LRFN2 SLC3A2 ALCAM NOTCH2 KCNK2 DEFB106B P2RY12 LRFN4 HSPD1 TSPEAR CD274 BGN CTLA4 GOT2 RHOA APOA1 TIMP2 IL6 ANXA9 GPIHBP1 TNFSF18 WNT6 HMGB1 ANXA1 SDC3 MPZL1 ITGA4 AQP4 HLA-DRA CSPG4 DEFB135 TGFBR3 CSF1R TLR4 IL2RB CD63 NF2 TSPAN33 WNT7A PSEN1 CHRNB2 SSH1 GGTLC2 SLC9A1 LIPC CD209 HLA-C PLCD3 DEFB125 IL2RG LIPG PVR THY1 LAMP1 CD1D HILPDA IL31RA FAM89B ANXA4 PROM2 ANGPTL3 HLA-E DCSTAMP ITGAV FZD10 ADGRA2 BACE2 TIGIT EPOR NECTIN2 ABCG1 CYP2W1 FAP TSPAN15 NFAM1 B2M ART1 ADGRG2 BSPH1 FZD4 TMX3 CHRNA4 RALA TNFRSF10A PLPPR4 HMMR LILRB2 CD79A CCR9 ITGB7 ADAM15 SLC46A2 WNT5B HLA-DRB1 DEFB108B OTOA CXCR3 NRCAM P4HB OR2A4 EPO CDH13 SLC39A6 ADAM2 FOLH1 FOLR1 KCNH2 APOH HSP90AA1 EPPIN-WFDC6 GP6 PRNP RAB11FIP3 LRFN5 ACKR3 F2R BSN RPS6KB1 DEFB112 IL7R RACGAP1 ITGAD CLPTM1 CXCL12 EPPIN STRC B4GALT1 PHB2 ACVR1B ICAM1 PPFIA4 NRDC SLC1A2 PRLR ADGRF5 CCR2 PLET1 IGLL1 ENOX2 MYLK SERPINE2 PLG C5AR1 KCNA1 TAS2R16 FGFR2 GRIN1 GHR CLEC17A CD27 GRIN2B ENG ITGA2 TGFB1 PTPRJ IGSF3 LRP6 CD69 CLMP FCN1 DEFB119 KRT4 ATP5IF1 PDGFB SDC4 EGFLAM IGLL5 DEFB106A STAB2 DEFB105A TGFBR2 ADGRA3 ELANE PCSK9 CD79B CTSB PPP1CC FURIN CD58 SERPINF2 EPCAM GRIN2A PTPRT LAYN HLA-F CD8A FUT4 AIMP1 CD276 TRPV1 TREML2 RTN4RL2 CD14 F3 SLC6A1 FGG LRFN1 HTR3B CUBN CD28 STAMBP RHOB LTF AGER CD59 IL33R KISS1R LOC102724197 IGSF5 ADAMTS13 PLA2R1 NCAM1 KCNC1 GRIA1 LPL KCNJ3 VEGFA GPC4 AOC3 TSPAN14 FZD9 CLEC9A ITGAM PDIA4 GGT7 ITGA8 KLRD1 SHH PKN2 DSCAML1 TNFRSF13C LDLR PKD2L1 TEK
